Gene lists read by software from the paper's tables and supplementary files (Rummagene). Names were converted to human gene symbols, whatever the organism studied; row order is not kept.

Genes (5): LRRC8A, LRRC8D, LRRC8C, LRRC8B, LRRC8E
Column: ijms-20-05879.nxml--Target
Caption: fragments of LRRC8A-E containing the respective peptide sequence against which the antibody was generated (**Table 1**)  LRRC8 fragments containing the peptide against which the antibodies were raised (marked in bold within the protein fragment sequence). Note that the peptides for the generation of anti-LRRC8C, -D and –E antibodies localize at the extreme carboxy-termini of the proteinsLRRC8ALRRC8BLRRC8CLRRC8DLRRC8E

Paper: PMC6928916
